Paper: PMC10011423 (part 2 of 7)
Gene lists read by software from the paper's tables and supplementary files (Rummagene). Names were converted to human gene symbols, whatever the organism studied; row order is not kept.

Column: 42003_2023_4623_MOESM5_ESM.xlsx-Fetal_Cytotrophoblasts-Gene
Caption: cell type against that gene’s average expression in all other cell types (Supplementary Data **2**)  Supplementary Data 2
Genes (1497): A4GALT, AAK1, AAMP, AASDHPPT, ABCB8, ABCF1, ABHD11, ABHD12, ABHD5, ABHD8, ABT1, ACAA1, ACADS, ACADVL, ACBD6, ACO2, ACOX1, ACOX3, ACSF2, ACSS1, ACTN1, ACTN4, ACTR10, ADAMTS6, ADAMTSL4, ADGRG1, ADHFE1, ADI1, ADIPOR1, ADK, ADPRS, ADRB1, ADRM1, AEBP2, AGFG1, AGL, AHSA1, AIG1, AK2, AK3, AKAP9, AKR1B1, AKR7A2, AKT1S1, AKTIP, ALAD, ALAS1, ALDH1A3, ALDH4A1, ALDH7A1, ALG6, AMOT, ANAPC4, ANK3, ANKH, ANKRD65, ANO6, ANP32A, ANXA11, ANXA3, ANXA6, ANXA7, ANXA8, ANXA8L1, AP1M2, AP1S1, AP2A1, AP3M1, APEH, APEX2, APLP2, APMAP, APP, ARF4, ARF5, ARFIP2, ARG2, ARHGAP18, ARHGAP23, ARHGAP8, ARID3B, ARID5B, ARL1, ARL15, ARL4A, ARL5A, ARL6IP5, ARL6IP6, ARL8B, ARMCX3, ARPC5L, ARRB1, ARRDC1, ASNSD1, ASPH, ASS1, ATAD1, ATF1, ATG5, ATG9B, ATIC, ATMIN, ATP10D, ATP1A4, ATP2B1, ATP5MC1, ATP6AP1, ATP6V0C, ATP6V1B1, ATP6V1C1, ATP6V1C2, ATP6V1D, ATP6V1E1, ATP6V1H, ATRAID, AURKAIP1, AVPI1, AZIN1, B3GNT3, B3GNT5, B4GALT3, BABAM1, BACE2, BAD, BAG1, BAG2, BAIAP2, BBX, BCAM, BCAP31, BCAR1, BCAT1, BCAT2, BCL2L13, BEX2, BEX3, BEX4, BKGD, BLCAP, BLNK, BMP7, BNIP3, BORCS7, BRD4, BRD7, BRI3, BRIX1, BRWD1, BSCL2, BTG3, BZW2, C11orf52, C18orf32, C1D, C1GALT1, C1QTNF1, C1orf115, C1orf21, C21orf91, C2orf68, C3orf52, C9orf72, CA8, CACUL1, CADM1, CALU, CAMK2G, CANT1, CANX, CAP2, CAPN1, CAPN6, CAPRIN1, CASP3, CASP4, CAST, CASTOR1, CAVIN1, CBR1, CBX4, CCDC125, CCDC186, CCDC32, CCDC47, CCDC6, CCNC, CCND1, CCND3, CCNDBP1, CCNE1, CCT6A, CCT8, CD164, CD200, CD24, CD2AP, CD46, CD47, CD59, CDC42EP1, CDC50A, CDC50B, CDH1, CDIPT, CDK2, CDK6, CDK7, CDKL5, CDKN1C, CDO1, CDS1, CDYL, CDYL2, CEBPA, CEBPZOS, CHCHD1, CHCHD5, CHID1, CHML, CHMP2A, CHMP2B, CHMP4B, CHMP4C, CHPF, CHPT1, CHST14, CIAO1, CIAPIN1, CISD1, CKMT1A, CKMT1B, CKS2, CLDN3, CLDN4, CLDN7, CLEC1A, CLIC4, CLIP1, CLN3, CLPTM1, CLPX, CLTA, CLTB, CLTC, CMAS, CMIP, CMTM8, CNDP2, CNPY2, COA4, COASY, COBLL1, COL21A1, COLEC12, COMMD1, COMMD7, COMMD8, COMT, COPZ1, COQ4, COQ5, COQ9, COX14, COX20, COXFA4L3, CPNE1, CPPED1, CPT2, CPVL, CRB3, CREB3L2, CREG1, CRIM1, CRISPLD1, CROT, CRYBG1, CSE1L, CSF2RA, CSF3R, CSRP1, CSRP2, CSTF3, CTDSPL, CTNNA1, CTNNAL1, CTNNB1, CTNNBIP1, CTNNBL1, CTNND1, CTSF, CTSV, CTTN, CUX1, CYB5R1, CYC1, CYP11A1, CYP19A1, CYP2J2, CYRIA, CYSTM1, CYTH3, DAB2, DACT2, DAG1, DARS1, DCAF6, DCP2, DCPH1, DCTN2, DCUN1D5, DCXR, DDA1, DDB1, DDIT3, DDOST, DDR1, DDT, DDX1, DEGS1, DENND10, DENR, DEPP1, DFFA, DHCR24, DHRS1, DHX15, DHX29, DHX36, DIAPH2, DIPK1A, DLD, DLG1, DLG5, DLX3, DLX5, DLX6, DMAP1, DMD, DNAJA2, DNAJB4, DNAJB9, DNAJC21, DNAJC4, DNAJC6, DNMT1, DNMT3A, DOCK8, DOCK9, DPM1, DPP4, DR1, DSC2, DSC3, DSG2, DSN1, DSP, DSTN, DUSP14, DUSP5, DUSP9, DVL3, DYNLL2, DYNLRB1, E2F4, EAPP, EBNA1BP2, ECH1, ECHDC1, ECHDC2, ECHS1, ECI1, ECI2, EDEM2, EEA1, EEF1E1, EFEMP1, EFHD1, EFNA1, EGFR, EHD1, EI24, EID2, EIF2AK1, EIF2AK4, EIF2B2, EIF3J, EIF4G1, EIF6, ELF3, ELL, ELMO3, ELOVL1, EMC1, EMC10, EMC6, EML2, EMP2, ENOPH1, ENPEP, ENSA, ENTPD6, EOLA2, EPB41L3, EPHB4, EPHX2, EPN3, EPS8L1, EPS8L2, ERAL1, ERBB3, ERG28, ERGIC2, ERGIC3, ERI3, ERLEC1, ERP44, ERRFI1, ERVFRD-1, ERVH48-1, ERVMER34-1, ERVV-1, ERVV-2, ERVW-1, ESRP1, ESRRA, ESRRG, ETF1, ETFA, ETFB, ETHE1, ETV5, ETV7, EVA1A, EXOC1, EXPH5, EXT2, EXTL2, F11R, F5, FAAP20, FADD, FAM120AOS, FAM13A, FAM174C, FAM234A, FAM3B, FAM76A, FAM89A, FAR1, FAR2, FARSA, FASN, FASTKD4, FBN1, FBN2, FDFT1, FDPS, FDX1, FDXR, FERMT1, FEZ2, FH, FIS1, FKBP3, FKBP4, FLOT2, FMNL2, FMR1, FNBP1L, FNDC3B, FNTA, FOLR1, FOXO4, FRAS1, FRMD4A, FRMD4B, FRMD6, FSAF1, FUCA1, FURIN, FUT8, FXYD3, GAA, GABARAPL1, GABRA4, GABRE, GADD45G, GALE, GALNT11, GALNT18, GANAB, GATA3, GCLM, GCM1, GCNT2, GCNT4, GCSH, GDE1, GFPT1, GGCT, GGH, GID8, GJA5, GLA, GLB1, GLCE, GLDC, GLDN, GLI3, GLMP, GLRX3, GM2A, GNA12, GNAS, GNG10, GNG12, GNS, GOLGA2, GOLGA4, GOLGB1, GOLIM4, GOLPH3, GOPC, GORASP2, GOT1, GPAA1, GPC1, GPD1L, GPR137, GPR143, GPR157, GPR87, GPX3, GRAMD1C, GRAMD2A, GRAMD2B, GRB7, GRHL1, GRHPR, GRINA, GRSF1, GSDME, GSE1, GSKIP, GSR, GSTA3, GSTA4, GSTZ1, GTF2A2, GTF2H5, GULP1, GXYLT1, H2BC21, HACD3, HADHB, HAGH, HDAC2, HDHD3, HDIP1, HDLBP, HEBP2, HEXA, HEXB, HEXIM1, HIBADH, HIC2, HIGD1A, HIKESHI, HILPDA, HINT2, HMG20B, HMGB3, HMOX1, HNRNPH2, HOMER1, HOOK2, HPS5, HRAS, HS6ST2, HSBP1L1, HSD17B1, HSD17B10, HSPA4, HSPB8, HTATIP2, HTATSF1, IARS2, ID4, IDH1, IFT25, IGDCC3, IGF1R, IGF2BP3, IL10RB, IMMT, IMPDH2, INF2, INPPL1, INSL4, INSR, IQGAP2, IRF3, IRF6, IRX2, ISCU, ISL1, ISM2, ISYNA1, ITFG1, ITGA6, ITGAV, ITGB1, ITGB4, ITGB5, ITGB8, ITIH5, ITPRID2, JKAMP, JPT2, JUP, KANK1, KANK4, KATNBL1, KCNG1, KCNK5, KCNN4, KCTD1, KDELR1, KDELR2, KDF1, KGD4, KIAA1217, KIFC3, KLF5, KLHDC2, KLHL42, KMO, KPNA6, KRAS, KRT18, KRT19, KRT23, KRT7, KRT80, KTN1, KYAT3, L1TD1, LAMA5, LAMC2, LAMP1, LAMP2, LARGE2, LARP1B, LATS2, LCMT1, LEPROT, LGALS14, LGALS16, LGALS8, LGR4, LGR5, LIMA1, LIMK2, LIN28B, LMAN1, LMAN2, LMO4, LPCAT3, LRATD1, LRP2, LRP5, LRPAP1, LRRC1, LSM1, LSM12, LSM14A, LSR, LTBP3, LY6G6C, LYPD3, LYPLA1, LYPLA2, LYPLAL1, LYRM2, MAGEA10, MAGEA4, MAGEA8, MAGED1, MAGED2, MAGEF1, MAN1A2, MANBA, MAP3K13, MAP7, MAP7D2, MAPK1IP1L, MAPRE1, MARCHF3, MARVELD3, MAST4, MB21D2, MBD3, MBNL2, MBNL3, MCCC2, MCFD2, MCM2, MCM3, MCM4, MCOLN3, MCRIP2, MDFI, MDH2, MDM2, MEAK7, MED16, MESD, MEST, MET, METAP2, METTL26, MFAP1, MFSD11, MICALL1, MICU2, MIEN1, MIMS2, MLEC, MLF2, MLLT1, MLST8, MMADHC, MME, MMP15, MMP24OS, MOB4, MOCS2, MORC4, MORF4L1, MORF4L2, MPDU1, MPLKIP, MPP1, MPP7, MPZL1, MRFAP1, MROH1, MRPL1, MRPL12, MRPL14, MRPL15, MRPL17, MRPL19, MRPL27, MRPL33, MRPL36, MRPL38, MRPL4, MRPL43, MRPL44, MRPL45, MRPL46, MRPL48, MRPL49, MRPL54, MRPL57, MRPL58, MRPS10, MRPS11, MRPS12, MRPS15, MRPS16, MRPS24, MRPS26, MRPS28, MRPS33, MRPS34, MRPS35, MRPS7, MRS2, MSANTD3, MSI2, MSMO1, MSRB2, MSX2, MT-ND4L, MTAP, MTARC1, MTCH1, MTHFS, MTMR10, MTX1, MTX2, MUC15, MVP, MYCBP, MYCL, MYDGF, MYH10, MYLIP, MYO6, MYO7A, MYOF, MYORG, N4BP2, NABP1, NAE1, NANOS1, NAPA, NARS1, NAXE, NCBP3, NCK2, NCOA3, NCSTN, NDFIP2, NDUFA10, NDUFA11, NDUFA5, NDUFA6, NDUFA7, NDUFA8, NDUFAF8, NDUFB5, NDUFS7, NDUFS8, NDUFV1, NECTIN3, NECTIN4, NEDD4, NEDD4L, NEK6, NELFCD, NENF, NET1, NF1, NFE2L3, NFYB, NHSL3, NIBAN2, NIPSNAP2, NIT2, NMT1, NPL, NPTN, NR2F2, NR2F6, NRBF2, NREP, NRK, NRP1, NRP2, NSFL1C, NSG1, NTPCR, NUBP2, NUCB2, NUDCD2, NUDT22, NUDT4, NUFIP2, NUTF2, OARD1, OBSL1, OLR1, OPHN1, OPN3, ORMDL1, OSBPL9, OTUB1, OVOL1, P2RX4, P2RY6, P3H1, P4HB, PACSIN2, PAICS, PAIP2, PAK6, PAM16, PAPOLA, PAQR7, PARD6B, PARP1, PAWR, PBX1, PCBP1, PCCB, PCDH11X, PCMTD1, PCMTD2, PCYOX1, PCYT2, PDCD10, PDCD4, PDCD6, PDE4DIP, PDHA1, PDHX, PDIA4, PDIA5, PDLIM1, PDLIM2, PDXDC1, PDZD2, PEDS1, PEF1, PEG10, PEG3, PERP, PET100, PEX3, PFDN1, PFDN4, PFDN6, PGAP2, PGAP6, PGCKA1, PGD, PGF, PGM2, PGP, PGRMC2, PHLDA2, PHLDA3, PIK3C2A, PIK3CB, PIP4P1, PIP5K1B, PIR, PISD, PKIB, PKP2, PKP3, PLAAT3, PLBD1, PLCG2, PLEKHA1, PLEKHA8, PLGRKT, PLIN3, PLK2, PLXNA1, PLXNB1, PMAIP1, PMF1, PMPCA, PMVK, PNP, PNPLA2, POLR2F, POLR2H, POLR2I, PON2, POP7, PPARD, PPARG, PPCS, PPFIA1, PPIL1, PPP1R12B, PPP1R13L, PPP1R35, PPP2R2A, PPP4C, PRDX3, PRDX4, PRDX5, PRDX6, PRELID3B, PRKCSH, PRKCZ, PRRC2C, PRRG4, PRSS12, PRSS16, PRSS22, PRSS8, PSMA3, PSMB2, PSMB4, PSMB5, PSMB6, PSMB7, PSMC1, PSMC2, PSMC3, PSMC4, PSMC5, PSMC6, PSMD1, PSMD11, PSMD12, PSMD13, PSMD14, PSMD2, PSMD3, PSMD4, PSMD6, PSMD7, PSMD8, PSME3, PSTPIP2, PTBP1, PTDSS1, PTGES, PTGES2, PTK2, PTMS, PTOV1, PTPMT1, PTPN14, PTPN21, PTPRU, PTRHD1, PTTG1IP, PUDP, QPRT, RAB11A, RAB11B, RAB11FIP4, RAB17, RAB1A, RAB1B, RAB25, RAB2A, RAB31, RAB38, RAB4A, RAB4B, RAB5B, RAB6A, RAB7A, RAB7B, RAB9A, RABGAP1L, RABGGTA, RAD1, RAD21, RAD23B, RAD50, RAI14, RAMAC, RANGRF, RAP2C, RAPGEF1, RARS1, RASA1, RASSF3, RASSF6, RBBP4, RBBP7, RBM42, RBM47, RBPMS, RBX1, RCN1, RCN2, RCOR1, RDH13, RDX, REEP3, REEP4, REEP5, RER1, RETREG1, REX1BD, REXO2, RFK, RHEB, RHOBTB1, RHOBTB3, RHOV, RIMKLB, RIOX2, RMI2, RNF128, RNF187, RNF217, RNF43, RNPEP, ROMO1, RP2, RPE, RPIA, RPN2, RPS6KA4, RPS6KA5, RRAGA, RRAGC, RRAS2, RRBP1, RTCB, RTF1, RTF2, RTKN, RTL8B, RTN2, RTN4, RUVBL2, S100P, S1PR2, SAR1A, SAR1B, SARS2, SCAMP2, SCAMP3, SCARA3, SCIN, SCOC, SCRN2, SCYL1, SDF4, SDHC, SEC13, SEC22B, SECISBP2, SECISBP2L, SEL1L3, SELENOH, SELENOT, SEMA3F, SEMA6A, SEMA6D, SEMA7A, SEPTIN8, SERINC2, SERPINB2, SERPINH1, SERTAD3, SGPP1, SGTA, SH2D4A, SH3BGRL2, SH3GLB2, SH3YL1, SHISA5, SIAH1, SIAH2, SIGLEC6, SIL1, SIN3B, SINHCAF, SKIC8, SKP2, SLC12A4, SLC12A9, SLC13A3, SLC13A4, SLC16A1, SLC16A12, SLC16A4, SLC17A5, SLC18B1, SLC19A1, SLC19A2, SLC1A5, SLC20A1, SLC22A11, SLC25A1, SLC25A11, SLC25A36, SLC26A2, SLC27A2, SLC27A6, SLC29A1, SLC29A3, SLC2A1, SLC2A8, SLC31A2, SLC35B4, SLC35F5, SLC35H1, SLC38A1, SLC38A10, SLC38A9, SLC39A1, SLC39A10, SLC39A7, SLC3A2, SLC40A1, SLC43A2, SLC44A1, SLC44A2, SLC49A4, SLC52A1, SLC52A2, SLC52A3, SLC5A6, SLC60A2, SLC67A1, SLC6A4, SLC7A2, SLC7A6, SLC9A1, SLK, SMAGP, SMARCA1, SMARCA2, SMDT1, SMG9, SMIM1, SMIM13, SMIM22, SMIM26, SMIM43, SMIM7, SMOC1, SMPD1, SMPDL3A, SMS, SMUG1, SMYD2, SNCG, SND1, SNRPA1, SNRPB2, SNX13, SNX14, SNX17, SNX24, SNX27, SNX4, SOD3, SP6, SPART, SPESP1, SPG21, SPINT1, SPINT2, SPNS1, SPPL2A, SPPL2B, SPTLC3, SPTSSA, SQLE, SRA1, SRPK1, SRSF5, SRSF8, SS18, SSNA1, SSPN, SSU72, ST14, ST3GAL4, ST3GAL6, STAP2, STARD10, STARD4, STAU1, STEAP3, STK26, STMP1, STN1, STOML2, STS, STT3B, STX7, STXBP3, SUCLG1, SUCO, SURF1, SURF4, SUZ12, SVEP1, SWAP70, SYNCRIP, SYNE2, SYNE4, SYNGR2, SYPL1, SYT7, TACC2, TACSTD2, TAF11, TAF6, TALDO1, TAX1BP1, TAX1BP3, TBC1D10A, TBC1D17, TBL1X, TBX3, TCAF1, TCEAL4, TCEAL8, TCEAL9, TCF25, TCTN1, TDG, TDRP, TEAD3, TECR, TENM3, TENT5A, TEX10, TEX30, TFAM, TFAP2A, TFAP2C, TFCP2L1, TFDP2, TFEB, TFG, TFRC, TGIF1, TGM2, THEM6, THNSL2, THOC6, THOC7, THSD7A, THUMPD1, TIMCC, TIMM17A, TIMMDC1, TINAGL1, TINCR, TJP2, TKT, TLE4, TLK1, TLR3, TM9SF1, TM9SF2, TM9SF3, TMBIM1, TMC4, TMC5, TMED1, TMED3, TMED4, TMED7, TMEM106B, TMEM125, TMEM132A, TMEM139, TMEM140, TMEM150A, TMEM150C, TMEM168, TMEM170A, TMEM245, TMEM25, TMEM254, TMEM263, TMEM265, TMEM33, TMEM37, TMEM40, TMEM41B, TMEM52B, TMEM62, TMEM64, TMEM69, TMEM8B, TMT1A, TMUB1, TMX1, TNFAIP1, TNFAIP8, TNFRSF12A, TNKS2, TNNC1, TNPO1, TOM1, TOMM34, TOP1, TOR1AIP2, TOX4, TP53I11, TP63, TPBG, TPD52, TPD52L1, TPPP3, TPRA1, TPST2, TRAP1, TRAPPC3, TRAPPC5, TRAPPC6A, TRIAP1, TRIM29, TRIM33, TRIML2, TRIOBP, TRPT1, TRPV4, TSC22D1, TSEN34, TSFM, TSG101, TSKU, TSLIG3A, TSPAN13, TSPAN3, TSPAN9, TSTD1, TTC1, TUBA1C, TUFT1, TULP4, TUSC2, TUSC3, TXN2, TXNL1, UBA3, UBA5, UBAC1, UBAC2, UBALD1, UBAP2, UBE2A, UBE2B, UBE2E2, UBE2F, UBE2H, UBE2M, UBE4B, UBL7, UBXN4, UCHL3, UFD1, UFM1, UGP2, UMPS, UNC50, UQCC2, UQCRC1, UQCRC2, UQCRFS1, USO1, USP14, USP25, USP43, USP47, USP53, UTRN, VAMP3, VAPA, VAV3, VCF1, VCP, VGLL1, VGLL3, VPS26A, VPS35, VPS37A, VSIG10, VSIR, VWA1, WASF2, WASHC1, WDR18, WDR83OS, WEE1, WFS1, WIPI1, WLS, WSB1, WWC1, XAGE2, XAGE3, XKR8, XRCC6, XRN2, YAP1, YIPF1, YIPF2, YIPF3, YIPF6, YPEL3, YY1, ZBTB10, ZC3H15, ZCRB1, ZDHHC12, ZFAND5, ZFAND6, ZFAT, ZFX, ZFYVE19, ZMAT2, ZNF385A, ZNF410, ZNF451, ZNF468, ZNF593, ZNF701, ZNF706, ZNG1A, ZNG1E, ZNHIT1, ZNRF3, ZSWIM7

Column: 42003_2023_4623_MOESM5_ESM.xlsx-Fetal_Endothelial_Cells-Gene
Caption: cell type against that gene’s average expression in all other cell types (Supplementary Data **2**)  Supplementary Data 2
Genes (752): A2M, ABCD4, ABI3, ABL2, ABLIM1, ABLIM3, ACAT1, ACOT9, ACTN4, ACTR1A, ACVRL1, ADAM15, ADAMTS6, ADCY4, ADD1, ADGRA2, ADGRF5, ADGRG6, ADGRL4, ADRB1, ADRB2, ADSL, AFDN, AGPAT1, AIDA, AIF1L, AK1, AKR1C3, AMD1, ANGPT1, ANKS1A, ANP32A, ANXA3, AOPEP, APLN, APLNR, APOL3, APP, ARHGAP29, ARHGAP4, ARHGEF12, ARHGEF15, ARL16, ARL2, ARLN, ARMCX2, ARMCX3, ARMCX6, ARPC1A, ARRB1, ASB9, ATOX1, ATXN3, BANF1, BBLN, BCAM, BCAP31, BCAR1, BCKDHA, BET1, BEX3, BEX4, BLCAP, BLMH, BMP6, BMPR2, BMX, BRK1, BST2, C12orf76, C1GALT1C1, C1orf54, C8orf33, CALHM4, CANX, CAPZA2, CARD16, CARD8, CASKIN2, CASP1, CASP10, CASP7, CASTOR1, CAV1, CAV2, CAVIN1, CAVIN2, CCDC28B, CCDC82, CCND1, CCNY, CCT3, CCT5, CCT6A, CD151, CD200, CD300LG, CD320, CD34, CD46, CD58, CD59, CD81, CD93, CDC123, CDC25B, CDH5, CDK10, CDK6, CDKAL1, CEACAM1, CETP, CFAP20, CFAP298, CFAP36, CFDP1, CFI, CFLAR, CGNL1, CHMP2A, CHMP5, CIAPIN1, CIRBP, CLDN5, CLEC14A, CLEC1A, CLEC3B, CLN8, CLPP, CLU, CNN3, CNRIP1, COA3, COL15A1, COL18A1, COL4A1, COL4A2, COMMD2, COMMD3, COPS5, COPS6, COPS9, COX14, COX16, COX7A1, CPNE2, CPNE8, CRBN, CRELD1, CRHBP, CRIP2, CSRP1, CTDSP2, CTNNA1, CTNNBIP1, CTNND1, CTTN, CTTNBP2NL, CUEDC2, CUTC, CWC27, CYB5A, CYB5D2, CYSTM1, CYYR1, CZIB, DAD1, DBNL, DCAF7, DCHS1, DCTN2, DCTN6, DCTPP1, DDAH2, DDX18, DDX60L, DECR1, DEGS1, DEMA1, DEPP1, DFFA, DGKZ, DHRS7B, DICER1, DIPK1B, DIPK2B, DLC1, DLL4, DMAC1, DMAC2, DNAJA1, DNASE1L3, DNPEP, DOCK9, DPEP2, DSTN, DTYMK, DUSP22, DUSP6, DYNC1I2, DYNC1LI2, DYNLT5, DYSF, ECE1, ECH1, ECSCR, EDN1, EFEMP2, EFNA1, EFNB1, EFNB2, EGFL7, EGFL8, EGLN2, EHD2, EID1, EIF1AY, EIF2AK2, EIF4EBP3, ELK3, ELMO1, ELN, EMP1, EMP2, ENG, ENTPD1, ENY2, EPAS1, ERAP2, ERG, ESAM, EXOC6, FABP4, FADS3, FAM107A, FAM120B, FAM167B, FAM174A, FAM184A, FAM229B, FCGR2B, FCN3, FCSK, FDPS, FERMT2, FES, FEZ2, FGD5, FGFR1, FIBP, FIS1, FKBP3, FKBP9, FLI1, FLNB, FLOT1, FLYWCH2, FOXP1, FSCN1, FSTL1, FXYD6, G6PC3, GABARAPL2, GALNT18, GARRE1, GBP4, GET1, GFOD1, GFOD2, GIMAP1, GIMAP2, GIMAP4, GIMAP5, GIMAP6, GIMAP7, GIMAP8, GIT1, GJA4, GJA5, GLO1, GLRX3, GNAI2, GNAS, GNB1, GNG11, GPR146, GPX7, GRB14, GSDMD, GTF2I, GUSB, HACD3, HACE1, HAUS1, HDAC7, HDDC3, HEG1, HEY1, HIBCH, HID1, HIF3A, HIP1, HMBOX1, HMOX2, HOXB7, HSBP1, HSD17B12, HSD17B2, HSPG2, HYAL2, ICA1, ICAM1, ICAM2, IDH3B, IDO1, IDO2, IFI27, IFI35, IFI44L, IFIT1, IFIT2, IFIT3, IGF1, IGFBP4, IGFBP5, IKBIP, IL33, IL3RA, ILF2, ILK, IPO11, IRF9, ISOC2, ITGA5, ITGA6, ITGB1, ITM2A, JAG1, JAM2, JAM3, JCAD, KANK3, KCTD12, KDR, KIF5B, KL, KLHDC8B, KNOP1, KRTCAP2, KXD1, LAMA4, LAMB2, LAMTOR2, LAP3, LAPTM4A, LDB2, LEPROT, LHFPL6, LIFR, LIMS2, LIN28B, LMCD1, LOXL2, LPAR6, LRP6, LRRC32, LRRC36, LTBP1, LUC7L, LUC7L3, LUZP1, LXN, LYRM4, MACF1, MAGED2, MAGEH1, MAGI1, MALL, MANSC1, MAP3K11, MAP4, MAPK3, MAST4, MCAM, MCRIP1, MDK, MDP1, MEAF6, MECOM, MED28, MED4, MEF2C, MEOX2, MFNG, MGST2, MITD1, MMRN1, MMRN2, MOB2, MRFAP1, MRPL16, MRPL17, MRPL22, MRPL28, MRPL33, MRPS14, MRPS18A, MRPS18B, MRPS7, MSN, MSRB3, MTUS1, MVB12A, MX1, MYCT1, MYH9, MYL6B, MYLIP, MYLK, MYO1C, MYZAP, NAA20, NBDY, NDC80, NDNF, NDUFA8, NDUFA9, NDUFC1, NDUFV2, NECAP2, NECTIN2, NEDD9, NFIA, NFIB, NGRN, NHERF2, NIPSNAP3A, NME3, NMI, NNAT, NNMT, NOSIP, NOSTRIN, NOTCH1, NOTCH4, NPDC1, NPR1, NQO1, NR1H3, NRN1, NRP1, NSRP1, NTHL1, NTPCR, NUCB1, NUDCD1, NUDT9, OAZ2, OCIAD2, PAIP2, PAK4, PALM2AKAP2, PALMD, PAPSS2, PARVB, PBX2, PCCA, PCDH12, PCGF2, PCTP, PDCD6, PDCL, PDE6G, PDGFB, PDHB, PDK4, PDLIM7, PEA15, PECAM1, PEF1, PFDN1, PGS1, PHF14, PHLDB1, PHLDB2, PIEZO1, PIK3R3, PIN1, PIN4, PINX1, PKIG, PKN1, PKN2, PLA1A, PLAAT3, PLCG2, PLK2, PLPBP, PLPP1, PLS3, PLSCR1, PLSCR4, PLVAP, PLXNA2, PLXND1, PNKD, PODXL, POLR2G, POLR3GL, PON2, PPFIBP1, PPM1F, PPP1R12A, PPP1R14A, PPP2R2A, PPP2R5A, PPP4C, PRCP, PRKAB1, PRMT1, PROCR, PRSS23, PRXL2A, PSMB5, PSMD13, PSMG4, PTPRB, PTPRM, PUDP, PUF60, R3HCC1, RAB11A, RAB11B, RAB13, RAB5A, RAB5C, RABAC1, RALA, RALB, RALGAPA2, RAMP2, RAMP3, RAPGEF1, RAPGEF5, RASIP1, RASSF1, RBMS2, RCAN1, RCBTB2, RESF1, RFLNB, RFXANK, RGL2, RGS3, RGS5, RHOB, RHOC, RIPOR1, RNASEH2C, RNF170, RNF7, ROBO4, RPL7L1, RPN1, RPN2, RPS4Y1, RRAS, RRBP1, RSPO3, RSU1, RUVBL1, S100A13, S100A16, S1PR1, SAMM50, SAP30BP, SCARB1, SCML1, SCP2, SCRN2, SDHC, SDR39U1, SEC11A, SEC14L1, SEC62, SELENOF, SELENOH, SELENOW, SELP, SEMA3G, SEPTIN10, SEPTIN2, SERINC3, SERPINB6, SERPINH1, SH2D3C, SHE, SHISA5, SHKBP1, SHROOM1, SHROOM4, SIGIRR, SIPA1L2, SLC2A1, SLC2A3, SLC35A1, SLC44A2, SLC44A4, SLFN5, SMAD5, SMIM29, SNAP23, SNCG, SNRK, SNRPC, SNRPN, SON, SOX7, SPAG7, SPARC, SPARCL1, SPOP, SPTAN1, SPTBN1, SPTLC2, SQLE, SREK1IP1, SSB, STARD3, STARD3NL, STING1, STX12, STXBP6, SULT1A1, SULT1C4, SUMO1, SUPT4H1, SVIP, SYMPK, SYNJ2BP, SYPL1, TACC1, TAF7, TAOK2, TAX1BP1, TAX1BP3, TBC1D4, TBCB, TBX2, TBX3, TCEA2, TCEAL8, TCEAL9, TCIM, TCN2, TECPR1, TEK, TFPI, TFPT, TGFB1I1, TGFBR2, TGM2, THOC2, THSD1, THYN1, TIE1, TIMM17B, TIMMDC1, TJP1, TM2D2, TM4SF18, TMBIM4, TMEM100, TMEM109, TMEM179B, TMEM184B, TMEM204, TMEM205, TMEM219, TMEM223, TMEM230, TMEM35B, TMEM50B, TMEM88, TMOD3, TMX2, TNFAIP1, TNFRSF14, TNFRSF4, TNFSF10, TNNT3, TP53I3, TPD52, TPST2, TRAPPC1, TRAPPC2L, TRAPPC3L, TRIB2, TRIM16, TRMT1, TSPAN12, TSPAN14, TSPAN15, TSPAN18, TSPAN4, TSPAN6, TSPAN7, TSPAN9, TTC28, TUG1, TXNDC12, TXNDC15, UACA, UBE2E1, UBE2E3, UBE2L6, UBXN8, UGCG, UPF3A, UQCC3, URM1, UROD, USHBP1, UTRN, VAMP5, VASH1, VAT1, VPS25, VPS28, VPS36, VWF, WARS1, WASF2, WBP1, WDR83OS, WSB1, WWC3, WWTR1, XAF1, XIAP, XTBD1, YES1, YIPF3, YJU2B, ZBTB20, ZBTB38, ZC3H13, ZEB1, ZMAT5, ZNF22, ZNF770, ZNHIT1

Column: 42003_2023_4623_MOESM5_ESM.xlsx-Fetal_Extravillous_Trophoblasts-Gene
Caption: cell type against that gene’s average expression in all other cell types (Supplementary Data **2**)  Supplementary Data 2
Genes (657): AADACL3, AAMDC, ABCA7, ACKR2, ACOT7, ACTN1, ACVRL1, ADAM12, ADAM15, ADAM19, ADM, AFAP1, AGA, AGXT, AHNAK, AIF1L, ALG3, AMOTL2, ANAPC13, ANGPTL4, ANKRD13A, ANKRD37, ANTXR1, ANXA4, AOC1, AP3S1, APOBR, ARHGEF16, ARHGEF35, ARPC1A, ARSA, ASAP3, ASCC2, ASCL2, ASPSCR1, ATMIN, ATP1A4, ATP6V0E1, B3GNT7, B4GALT2, B4GALT4, B4GALT7, BAD, BAIAP2L1, BCAP31, BCORL1, BEX4, BGN, BIN2, BIRC7, BMP1, BOLA3, BRD2, BRI3, BSCL2, BZW2, C11orf52, C12orf57, C1QTNF6, C1orf115, C2orf72, CALU, CAMTA1, CARM1, CARS1, CASTOR1, CATSPER1, CAV1, CAV2, CAVIN1, CCDC107, CCDC57, CCNE1, CD151, CD276, CD320, CD59, CDA, CDC34, CDC42EP1, CDH1, CDKN1C, CDYL, CEBPA, CENPX, CERCAM, CHPF, CITED2, CKAP4, CLDN19, CLDN4, CLDN7, CLIC4, CLN5, CLTB, CMAS, CMIP, CMKLR2, CMTM3, CMTM4, CNPY2, COBLL1, COL17A1, COL27A1, COL4A1, COL4A2, CORO6, COX14, CPM, CRABP2, CREB3, CREB3L2, CREB5, CRIP2, CSF2RA, CSF2RB, CST6, CTDSP1, CTSH, CTTN, CUTA, CYB5R1, CYP11A1, CYP26A1, DAG1, DAGLB, DAP, DAPK1, DAPP1, DCXR, DDB1, DDOST, DENND2A, DGKZ, DGUOK, DHRS3, DIO2, DLGAP4, DLX4, DLX5, DNASE1L3, DNM2, DOCK5, DPY30, DRC8, DSG2, DSP, DSTN, DTX4, DYNLT1, EBI3, EDEM2, EEF1AKMT4, EFHD1, EFNA1, EFNB1, EGLN3, EGR1, EIF4EBP1, EIF4EBP2, ELF3, ENDOG, ENG, EPAS1, EPHB2, EPS8L2, ERBB2, ERBB3, ERGIC1, ERGIC3, ERP27, ERRFI1, ERVMER34-1, ETHE1, EVA1A, EXTL3, F11R, FADS3, FAM110A, FAM114A1, FAM174B, FAM3C, FAT1, FAT2, FBLIM1, FBN1, FBXO32, FGFR1, FHL2, FIS1, FKBP10, FLNB, FLOT2, FLT1, FLYWCH2, FN1, FNDC3B, FOLR1, FOXJ3, FRMD4A, FSTL1, FSTL3, FUCA2, GAA, GALE, GALK1, GALNT2, GALNT6, GATA3, GBA1, GCM1, GCN1, GDPD3, GFPT1, GFUS, GJA5, GLIPR1, GLRX, GM2A, GMCL1, GNG10, GNG12, GPC4, GPR146, GPR78, GPRC5A, GPX8, GRHL1, GRK4, GSE1, GTSF1, GUCA2A, H1-0, H2AC6, HAPLN3, HCAR2, HCFC1R1, HDAC5, HDLBP, HES2, HEXB, HILPDA, HLA-G, HM13, HMGB3, HMGN3, HOOK2, HPCAL1, HPGD, HRCT1, HS6ST1, HSBP1, HSD3B1, HSPG2, HTRA1, HTRA4, HUNK, ID3, IER5, IFI27, IFT20, IGFBP1, IGSF3, IL18BP, IL1R1, IL1R2, IL1RAP, IL6ST, IMPA2, INF2, INHA, INHBA, INPPL1, IQSEC1, IRF3, ISM2, ITGA3, ITGA5, ITGB1, ITIH5, JAM2, JOSD2, JPT1, JPT2, JUP, KAT14, KDELR1, KDELR2, KDELR3, KDF1, KHDC1L, KIAA0930, KIF21A, KLF4, KLF5, KLHL5, KRT14, KRT15, KRT17, KRT18, KRT19, KRT7, KRT8, KRTCAP2, LAIR2, LAMA3, LAMA5, LAMP1, LAYN, LDLR, LGALS3BP, LHFPL6, LHX4, LIMA1, LIMCH1, LIMD1, LLGL2, LMAN1, LMAN2, LPCAT1, LRP10, LRRC59, LRRC8A, LSM1, LTBP1, LVRN, LY6D, LY6G6C, LY6K, MAFK, MAG, MAGED1, MAN1A2, MAOA, MAP7D3, MAPK3, MARVELD1, MBD2, MBD3, MBNL2, MCAM, MEX3D, MFAP2, MFAP5, MFSD12, MFSD2A, MGAT4A, MGAT5, MGLL, MICAL3, MICOS13, MIDN, MIIP, MISP, MKNK2, MMP11, MMP14, MMP15, MMP2, MORF4L2, MORN2, MPRIP, MPZL1, MXRA7, MYCN, MYH9, MYL4, MYOZ1, N4BP3, NAGLU, NANS, NAV1, NBAS, NCKAP5L, NCOR2, NCSTN, NDFIP2, NDRG1, NECTIN4, NES, NEURL1, NIBAN2, NKAIN4, NMRAL1, NOG, NOTUM, NR2F6, NRBP1, NUAK2, NUCB2, OBSL1, OCIAD2, ODAPH, OS9, OSR2, P2RX4, P3H1, P4HA2, PAFAH1B2, PAM, PAPPA, PAPPA2, PARVA, PCSK6, PDCD1LG2, PDCD6, PDE4DIP, PDE6H, PDGFRL, PDIA4, PDIA5, PEA15, PERP, PGF, PGM1, PGPEP1, PGRMC1, PGRMC2, PHGDH, PHLDB2, PHPT1, PIGT, PIK3CB, PINK1, PIPOX, PKIG, PKP2, PKP3, PLA2G10, PLA2G7, PLAAT3, PLCD3, PLCL2, PLEKHG6, PLK2, PLK3, PLOD1, PLOD2, PLOD3, PLPP2, PLPP7, PLXNB2, PNCK, PNKD, POLR2F, POMC, PPARG, PPFIBP2, PPIC, PPM1N, PPP1R13L, PPP1R14B, PRCP, PRDX4, PRDX5, PRDX6, PRG2, PRKAG2, PROCR, PRPSAP1, PRRG4, PRSS8, PSENEN, PTGES, PTGFRN, PTH1R, PTK2B, PTN, PTPRF, PTS, PVR, PXN, PYCR1, QPCT, QPRT, QSOX1, RABAC1, RAC3, RAD51C, RALBP1, RARS2, RASGRF2, RASSF7, RBFOX2, RBX1, RCC2, RCN3, RECK, REEP5, REPS2, REXO2, RHEB, RHOB, RHOD, RHOU, RPL39L, RPN1, RPN2, RPS19BP1, RRAD, RRBP1, RTN2, RXRA, S100A13, S100P, SASH1, SCARA3, SCARB1, SCD, SDC4, SEC24D, SELENOM, SELENOW, SEMA4C, SEMA5A, SERINC2, SERPINB6, SERPINE1, SERPINE2, SERPING1, SERPINH1, SESTD1, SFN, SFRP1, SFXN3, SH2D3A, SH3BP4, SH3BP5, SH3GL1, SH3PXD2A, SH3PXD2B, SHROOM3, SLC12A8, SLC16A3, SLC1A5, SLC23A2, SLC25A25, SLC30A2, SLC35A3, SLC38A10, SLC39A1, SLC39A4, SLC39A6, SLC39A7, SLC43A3, SLC4A7, SLC6A2, SLC6A8, SLC7A1, SLCO2A1, SLPI, SLX9, SMAD3, SMARCB1, SMIM14, SMIM5, SMYD3, SNAI1, SNAP23, SNAP29, SPCS3, SPINT2, SPRR2G, SPSB3, SPTSSA, SRA1, SRI, SRP19, SSH2, SSR3, ST3GAL6, SUN3, SURF4, SYDE1, SYT8, TAC3, TACC1, TBC1D1, TBC1D10A, TCEA3, TCEAL1, TCEAL4, TCF7L2, TCIM, TEAD1, TEAD3, TECR, TEN1, TENT5A, TFAP2A, TFPI, TIMP2, TIMP3, TJP2, TLE3, TLE6, TMC4, TMED10, TMED2, TMED3, TMED9, TMEM134, TMEM14A, TMEM219, TMEM45A, TMEM59, TMEM91, TNFAIP2, TNFSF10, TNKS2, TNNI2, TNS3, TOR1AIP2, TP53I11, TPGS2, TPM1, TRIM64B, TRIO, TSTD1, TTR, TUBA1C, TUBB2A, TUBB6, TXNDC17, TXNRD2, UBASH3B, UBE2A, UBE2H, UBE2K, UBL3, UCHL3, UFC1, UGDH, UNC13D, UPK1B, USP43, VASP, VAT1, VGLL3, VKORC1, VWCE, WFS1, WIPI1, WWC3, WWTR1, XAGE2, YIF1A, YIPF2, YIPF3, YPEL3, YWHAG, ZDHHC9, ZNF593, ZNF703, ZNF704, ZNF706, ZNHIT1

Column: 42003_2023_4623_MOESM5_ESM.xlsx-Fetal_Fibroblasts-Gene
Caption: cell type against that gene’s average expression in all other cell types (Supplementary Data **2**)  Supplementary Data 2
Genes (203): ACTA2, ACTG2, ACTN1, ACTN4, ADGRA2, AEBP1, ANG, ANGPTL1, ANXA6, AOC3, AOPEP, ARL3, ARMCX1, AXL, BGN, CAV1, CAV2, CAVIN1, CD151, CFL2, CHN1, CNN1, CNN3, COL14A1, COL1A1, COL1A2, COL3A1, COL4A1, COL4A2, COL5A1, COL5A2, COL6A1, COL6A2, COL6A3, COX4I2, COX7A1, COXFA4L2, CREB3L1, CRIP2, CRISPLD2, CRYAB, CSRP1, CSRP2, CTHRC1, CYB5R3, CYFIP2, DBNDD2, DES, DIO3, DKK1, DLK1, DSTN, ECRG4, EFEMP2, EGFL6, EHD2, EID1, EIF4EBP1, ELN, EPS8, F3, FBLIM1, FBLN2, FBXO8, FERMT2, FHL1, FILIP1, FKBP10, FMOD, FOXS1, FRZB, FXYD1, GJA4, GNAI1, GPC3, GPX3, GSTM3, GUCY1A1, GUCY1B1, H2AJ, HAAO, HAND2, HGF, HIF3A, HIGD1B, HSD17B2, HSD17B6, HSPA2, HSPB2, IGFBP5, IL33R, ILK, INMT, ITGA1, KANK2, LAMA4, LAMC3, LAPTM4A, LASP1, LHFPL6, LIMS2, LMCD1, LMOD1, LPP, LRRC32, LURAP1L, MAEL, MAGED2, MAP1B, MATN2, MCAM, MDK, MFGE8, MRPS6, MSRB3, MUSTN1, MYH11, MYL9, MYLK, NEXN, NFIC, NID1, NNMT, NOTCH3, NR2F1, PALLD, PCOLCE, PDGFRB, PDLIM3, PDLIM5, PDLIM7, PHACTR2, PITX2, PKIG, PLA2G2A, PLA2G5, PLAC9, PLAGL1, PLP2, PLPP1, PLS3, PMP22, PPIC, PPP1R12A, PPP1R12B, PPP1R14A, PRELP, PROK1, PRSS23, PTK2, RAB34, RABAC1, RAMP1, RBP1, RERG, RGN, RGS16, RHOC, RNASE4, RPS4Y1, RRAS, RTL8C, SBDS, SDC2, SELENOM, SELENOW, SEPTIN4, SEPTIN7, SERPINF1, SGCA, SGCB, SH3BGRL, SLC39A13, SLMAP, SMTN, SORBS2, SPARC, SPRY1, SRPX, SSBP2, SYNPO2, TAGLN, TCEAL3, TCEAL4, TCIM, TGFB1I1, TGM2, THBS1, THY1, TMEM141, TMEM98, TNNT2, TNS1, TPM1, TPM2, TPPP3, TSPAN4, TUBB6, VCL, VTN, WFDC1, WNT2, ZBTB16

Column: 42003_2023_4623_MOESM5_ESM.xlsx-Fetal_GZMB_Natural_Killer-Gene
Caption: cell type against that gene’s average expression in all other cell types (Supplementary Data **2**)  Supplementary Data 2
Genes (297): ABHD17A, ABHD17B, ABI3, ACAP1, ADAM8, ADGRG1, ADRB2, AMD1, ANKRD28, ANKRD44, ANXA2R, ANXA6, AOAH, APBB1IP, APMAP, ARF6, ARHGAP25, ARHGAP30, ARHGAP45, ARHGAP9, ARHGEF1, ARHGEF3, ARL4C, ARPC5L, ARRDC3, ATM, AXIN1, BATF, BIN1, BIN2, BRD2, BTN3A1, BTN3A2, C11orf21, C1orf21, CASP10, CCDC28B, CCDC85B, CCDC88C, CCND3, CD160, CD226, CD244, CD247, CD300A, CD38, CD47, CD53, CD96, CDC42EP3, CDKN2D, CELF2, CEP78, CGAS, CHD2, CHORDC1, CHST2, CITED2, CLK1, CSK, CSRNP1, CTSC, CX3CR1, CYRIB, CYTIP, DCK, DEDD2, DENND1C, DENND2D, DNAJA4, DNAJB6, DOK2, DUSP10, EBP, EFHD2, EGR2, EIF4A2, EIF4A3, ELF1, ENC1, EOMES, ERBIN, ETS1, EVL, FAM43A, FASLG, FBXO44, FBXO6, FCRL6, FERMT3, FGD3, FGFBP2, FGFR1OP2, FGR, FNBP1, GBP5, GFOD1, GIMAP1, GIMAP4, GIMAP6, GIMAP7, GNG2, GNPTAB, GPR18, GPR65, GPSM3, GRK6, GSAP, GZMM, H2AX, HAVCR2, HDAC10, HES6, HEXIM1, HOPX, HSH2D, HSPH1, IDI1, IER5, IKZF1, IKZF3, IL10RA, IL16, IL18RAP, INPP5D, INTS6, IRAG2, ITGA4, ITGAL, ITGAM, ITGB7, ITK, IVNS1ABP, JAK1, KCNAB2, KIR2DL3, KLHDC4, KLRC1, KLRC3, KLRF1, KLRG1, LAT, LAT2, LAX1, LBH, LYAR, MAP1LC3B, MAPK1, MARCKSL1, MATK, MBNL1, MBP, MIB2, MICB, MYBL1, MYLIP, MYO1F, MYO1G, MYOM2, NCALD, NCR1, NCR3, NEU1, NFATC3, NHERF1, NMT2, NOP56, NR4A2, NT5C, OSTF1, PAFAH2, PARP10, PARP15, PARP8, PAXX, PDE4D, PDGFD, PHLDA1, PHTF1, PIK3CG, PIM1, PIM2, PIP4K2A, PLCG2, PMAIP1, PNRC1, POFUT4, PPP1R18, PPP1R2, PPP2R2B, PPP2R5C, PPP2R5E, PPP3CC, PRDM1, PREX1, PRKCH, PRKD2, PRKD3, PRP4K, PRPF38B, PRR5L, PRR7, PSTPIP1, PTGDR, PTGER2, PTGER4, PTPN4, PTPN6, PTPN7, PYHIN1, RAB29, RAB37, RASA2, RASAL3, RASGRP2, RASSF1, RASSF5, RCSD1, RECQL, RGS3, RHOF, RHOH, RIN3, RINL, RIPOR2, RNF166, RNF213, RORA, RPS6KA1, RUNX3, S1PR5, SAMD3, SAMD9, SAMD9L, SASH3, SEPHS2, SEPTIN1, SERTAD1, SH2D1B, SH3BP1, SHFL, SIGIRR, SIGLEC7, SKAP1, SLC15A4, SLC20A1, SLC25A33, SLC30A1, SLC38A2, SMAD7, SOCS1, SPATA13, SPN, SPON2, SPRY2, ST8SIA4, STARD3NL, STK17A, STK17B, STK4, STX11, SUN2, SYTL1, TAOK3, TBC1D10C, TBX21, TENT5A, TERF2IP, TGFB1, TIGIT, TIPARP, TLE4, TMC8, TMEM120B, TMEM156, TMIGD2, TNF, TNFSF14, TNFSF9, TPST2, TRA2B, TRAF3IP3, TRIB2, TSPAN32, TSPYL2, TTC38, TXK, UBE2S, VCPKMT, WIPF1, ZAP70, ZC3H12A, ZEB2, ZFAND2A, ZFAND5, ZNF266, ZNF296

Column: 42003_2023_4623_MOESM5_ESM.xlsx-Fetal_GZMK_Natural_Killer-Gene
Caption: cell type against that gene’s average expression in all other cell types (Supplementary Data **2**)  Supplementary Data 2
Genes (382): AAK1, ABCB1, ABHD17A, ABHD17B, ABHD3, ABI3, ACAP1, ADAM8, ADRB2, AHSA1, AKAP13, AKIRIN1, AKNA, ALKBH5, AMD1, ANKIB1, ANKRD11, ANKRD28, AOAH, APMAP, APOBEC3G, APOL6, ARF6, ARHGAP9, ARID4B, ARIH1, ARL6IP1, ARPC5L, ATP1B3, ATP6V0C, ATP6V1H, B3GNT7, BCAS2, BCL2L11, BCO2, BRAF, BRD2, BUD31, BZW1, C16orf54, CBLB, CBX6, CCDC85B, CCDC88B, CCND2, CCNH, CCNL1, CCSER2, CCT4, CD160, CD244, CD247, CD300A, CD38, CD96, CDC42SE2, CDK13, CDK17, CDK2AP2, CDKN2AIP, CDKN2D, CEBPD, CEMIP2, CEP78, CHD1, CHD2, CHKA, CHMP1B, CHORDC1, CHST12, CITED2, CLDND1, CLK1, CNOT2, CNOT6L, CORO7, CRY1, CSRNP1, CTDP1, CTR9, CYTIP, DDX24, DDX3X, DDX6, DEDD2, DENND4A, DGKD, DHRS3, DIPK2A, DNAJA1, DNAJA4, DNAJB11, DNAJB6, DOK2, DR1, DUSP10, DYRK1A, EAF1, EIF4A3, EIF5, ELF1, ELOVL5, ENTPD1, EOMES, EPC1, ERBIN, ERN1, ERO1B, ETF1, ETS1, EVI2A, EVI2B, FAM107B, FAM177A1, FAM43A, FASLG, FGFR1OP2, FGR, FHL3, FKBP4, FMNL1, FNBP1, FYN, GATA3, GCLM, GFOD1, GLS, GLUD1, GNG2, GNPTAB, GPBP1, GPR18, GPR65, GZMM, H2AX, HAVCR2, HECA, HELZ, HEXIM1, HIPK1, HNRNPA0, HNRNPUL1, HSPA9, HSPH1, HYCC2, HYPK, IDI1, IDS, IER5, IFRD1, IKZF3, IL16, IL27RA, INPP5D, INTS6, IPCEF1, IRAG2, IRS2, ITGA4, ITGAL, ITK, IVNS1ABP, JAK1, JMJD6, JMY, JUND, KDM2A, KLRC1, KLRC3, KLRF1, KMT2E, KRT10, KRT86, LASP1, LAT, LAT2, LAX1, LBH, LMNB1, LMOD3, LPIN1, LUZP1, MAP1LC3A, MAP1LC3B, MAP2K1, MAP2K3, MAPK1, MAPRE2, MARCHF6, MATK, MAZ, MBNL1, MBP, METRNL, METTL15, MEX3C, MIB2, MIDEAS, MIMS1, MKRN1, MTDH, MYADM, MYLIP, MYO1F, N4BP2L1, NAA16, NAF1, NCR3, NEU1, NFKBIB, NOP56, NOP58, NR4A1, NR4A2, NSMCE3, NUFIP2, NXF1, OFD1, PAN3, PARP8, PAXX, PCSK7, PDE4B, PDE7A, PDK3, PDZD8, PIK3AP1, PIK3CD, PIK3CG, PIK3R1, PILRB, PIP4K2A, PITPNC1, PKN1, PLCG2, PLEKHF1, PMAIP1, PNRC1, PPM1B, PPM1D, PPP1R16B, PPP1R18, PPP1R2, PPP2CA, PPP2R5E, PPP3CA, PPP3R1, PRKACB, PRKCH, PRMT9, PRPF38B, PRR7, PSTPIP1, PTGDR, PTGER4, PTPN2, PTPN22, PTPN4, PTPN7, PYHIN1, RAB5IF, RAB8B, RALGAPA1, RALGDS, RANBP2, RASSF5, RB1CC1, RBM14, RBM38, RBM4, RC3H1, REL, RELB, RHOF, RIN3, RNF115, RNF125, RNF138, RNF139, RNF145, RNF168, RNF213, RORA, RSBN1, RUNX3, SACM1L, SAMD3, SASH3, SCAND1, SDF4, SELENOK, SEPHS2, SEPTIN1, SERTAD1, SF1, SH2D1B, SH2D2A, SIK3, SLA2, SLC12A2, SLC20A1, SLC38A1, SLC38A2, SLFN13, SMURF2, SPN, SPRY1, SPRY2, SRSF5, SRSF6, STAT4, STK17A, STK17B, STK4, STRAP, STX11, SUMO1, SUN2, SYAP1, SYTL3, TARS1, TARS3, TBC1D10C, TBCC, TBX21, TC2N, TCF7, TENT4B, TENT5C, TERF2IP, TESC, TGFB1, TIGIT, TIPARP, TLE1, TLE4, TMC8, TMEM120B, TMEM156, TMEM263, TMEM71, TMIGD2, TNF, TNFRSF1B, TNFSF14, TNFSF9, TOB2, TOX, TOX2, TRA2A, TRA2B, TRAF3IP3, TRAT1, TRIB2, TRIM39, TSEN54, TSPYL1, TSPYL2, TXK, UBALD2, UBE2S, USP36, USP38, VAPA, VPS37B, WIPF1, WTAP, YAF2, YPEL5, YTHDC1, YY1, ZAP70, ZBTB1, ZBTB16, ZBTB35, ZC3H12A, ZEB2, ZFAND2A, ZFAND5, ZNF296, ZNF394, ZNF800
